Gene lists read by software from the paper's tables and supplementary files (Rummagene). Names were converted to human gene symbols, whatever the organism studied; row order is not kept.

Genes (7): AR, EBP, FLNB, PTCH1, RBM10, ERCC6, DLL3
Column: genes-13-01623.nxml--Gene
Caption: As shown in **Table 4**  Diagnostic variants detected by whole exome sequence in fetuses with hemivertebraDLL3AREBPFLNBPTCH1ERCC6RBM10

Paper: PMC9498835
